Paper: PMC10030462
Gene lists read by software from the paper's tables and supplementary files (Rummagene). Names were converted to human gene symbols, whatever the organism studied; row order is not kept.

Column: 42003_2023_4682_MOESM3_ESM.xlsx-Figure_S3-Unnamed_1
Caption: of each experiment from each biological replicate can be found in the Supplementary Data **1**  Supplementary Data 1
Genes (9): LPIN1 LSS MLXIPL PLIN2 PPARA PPARG SCD SREBF1 THRSP
